Paper: PMC8047010
Source: Rummagene, which extracts columns of genes from supplementary tables. Genes are given as human symbols even where the study used another organism, and not in the table's order.

Column: 41598_2021_87180_MOESM1_ESM.docx-0-Player
Caption: 92 genes associated with inflammatory response with 4 endogenous controls as in Supplemental Table **S1**  Supplementary Information 1
Genes (95): A2M, ACTB, ADRB1, ADRB2, ALOX12, ALOX5, ANXA1, ANXA3, ANXA5, B2M, BDKRB1, BDKRB2, CACNA1C, CACNA1D, CACNA2D1, CACNB2, CACNB4, CASP1, CD40, CD40LG, CES1, CYSLTR1, GAPDH, HPGD, HRH1, HRH2, HRH3, HTR3A, HTR3B, ICAM1, IL13, IL1R1, IL1R2, IL1RAPL2, IL2RA, IL2RB, IL2RG, IL33R, ITGAL, ITGAM, ITGB1, ITGB2, KLK1, KLK14, KLK15, KLK2, KLK3, KLKB1, KNG1, LTA4H, LTB4R, LTB4R2, LTC4S, MAPK1, MAPK14, MAPK3, MAPK8, MC2R, NFKB1, NOS2, NR3C1, PDE4A, PDE4B, PDE4C, PDE4D, PLA2G10, PLA2G1B, PLA2G2A, PLA2G2D, PLA2G4C, PLA2G5, PLA2G7, PLCB2, PLCB3, PLCB4, PLCD1, PLCE1, PLCG1, PLCG2, PTAFR, PTGDR, PTGER2, PTGER3, PTGFR, PTGIR, PTGIS, PTGS1, PTGS2, TBXA2R, TBXAS1, TNF, TNFRSF1A, TNFRSF1B, TNFSF13B, VCAM1

Column: 41598_2021_87180_MOESM1_ESM.docx-1-
Caption: 92 genes associated with inflammatory response with 4 endogenous controls as in Supplemental Table **S1**  Supplementary Information 1
Genes (92): A2M, ACTB, ADRB1, ADRB2, ALOX12, ALOX5, ANXA1, ANXA3, ANXA5, B2M, BDKRB1, BDKRB2, CACNA1C, CACNA1D, CACNA2D1, CACNB2, CACNB4, CASP1, CD40, CD40LG, CES1, CYSLTR1, GAPDH, HPGD, HRH1, HRH2, HRH3, HTR3A, HTR3B, ICAM1, IL13, IL1R1, IL1R2, IL1RAPL2, IL2RA, IL2RB, IL2RG, IL33R, ITGAL, ITGAM, ITGB1, ITGB2, KLK1, KLK14, KLK15, KLKB1, KNG1, LTA4H, LTB4R, LTB4R2, LTC4S, MAPK1, MAPK14, MAPK3, MAPK8, MC2R, NFKB1, NOS2, NR3C1, PDE4A, PDE4B, PDE4C, PDE4D, PLA2G10, PLA2G1B, PLA2G2A, PLA2G2D, PLA2G4C, PLA2G5, PLA2G7, PLCB2, PLCB3, PLCB4, PLCD1, PLCE1, PLCG1, PLCG2, PTAFR, PTGDR, PTGER2, PTGER3, PTGFR, PTGIS, PTGS1, PTGS2, TBXA2R, TBXAS1, TNF, TNFRSF1A, TNFRSF1B, TNFSF13B, VCAM1

Column: 41598_2021_Article_87180.nxml--Group_2
Caption: ALOX5, HRH1, PDE4B, ADRB2, ANXA1, ITGB2, and MAPK8, passed three levels of testing (Table **3**)  List of filtered genes by statistical methodCI 0.05ADRB1ADRB2ALOX5ALOX12ANXA1ANXA3CASP1CYSLTR1HPGDHRH1HRH2ICAM1IL1R2ITGB1ITGB2KLK1LTA4HLTB4R2LTB4RMAPK14MAPK3MAPK8NFKB1PDE4BPDE4DPTAFRPTGDRTBXAS1TNFTNFRSF1ATNFRSF1B
Genes (7): ADRB2, ALOX5, ANXA1, HRH1, ITGB2, MAPK8, PDE4B

Column: 41598_2021_Article_87180.nxml--Group_3
Genes (31): ADRB1, ADRB2, ALOX12, ALOX5, ANXA1, ANXA3, CASP1, CYSLTR1, HPGD, HRH1, HRH2, ICAM1, IL1R2, ITGB1, ITGB2, KLK1, LTA4H, LTB4R, LTB4R2, MAPK14, MAPK3, MAPK8, NFKB1, PDE4B, PDE4D, PTAFR, PTGDR, TBXAS1, TNF, TNFRSF1A, TNFRSF1B
